Paper: PMC9306900
Gene lists read by software from the paper's tables and supplementary files (Rummagene). Names were converted to human gene symbols, whatever the organism studied; row order is not kept.

Column: PROS-82-576-s002.docx-0-Targeted_genes
Caption: structural variants (11 genes), copy‐number alterations (genome wide), microsatellite instability (MSI) and hypermutation (Table **S1**)  Supporting information  Click here for additional data file
Genes (78): CHD1 RAD51D NCOR1 PMS1 POLE MSH2 KMT2D CDK12 KRAS NBN ARID1A FOXA1 SF3B1 FANCA MET NRAS RAD51 JAK1 PIK3CA CDK4 KMT2A XPO1 CDKN1A PTEN KMT2C CDKN2A SPOP CDKN1B NKX3-1 MRE11 BRAF PIK3R1 APC MSH3 DICER1 MLH3 ARID2 IDH1 CDH1 ZMYM3 ZFHX3 SPEN ATR CUL3 BARD1 BRIP1 POLD1 RNF43 SETD2 TP53 MSH6 RB1 KEAP1 DNMT3A HRAS U2AF1 RAD51B MED12 MLH1 AR RAD51C CHEK2 BRCA2 AKT1 PIK3R2 BRCA1 PALB2 ATM PIK3CB PMS2 CCND1 RAD50 FOXO1 KDM6A PIK3CD CTNNB1 MGA CDK6

Column: PROS-82-576-s002.docx-0-Targeted_genes_1
Caption: structural variants (11 genes), copy‐number alterations (genome wide), microsatellite instability (MSI) and hypermutation (Table **S1**)  Supporting information  Click here for additional data file
Genes (11): CDK12 ERG BRAF TP53 AR RB1 TMPRSS2 PTEN BRCA2 ATM BRCA1
